Paper: PMC11429730
Gene lists read by software from the paper's tables and supplementary files (Rummagene). Names were converted to human gene symbols, whatever the organism studied; row order is not kept.

Column: 11658_2024_644_MOESM2_ESM.xlsx-qPCR_primer-The_forward_and_reverse_primers_for_qRT-PCR
Genes (6): IGF2BP2, GAPDH, IGF2BP1, SPECC1, ACTB, IGF2BP3
